Source: Rummagene, which extracts columns of genes from supplementary tables. Genes are given as human symbols even where the study used another organism, and not in the table's order.

Genes (5): SERPINB1, CACNA1A, NDUFB6, SI, MITF
Column: animals-12-01551.nxml--Unnamed_0

Paper: PMC9219476
